Paper: PMC7606728
Gene lists read by software from the paper's tables and supplementary files (Rummagene). Names were converted to human gene symbols, whatever the organism studied; row order is not kept.

Column: v1.xml-Table_3-Gene
Genes (5): GMPS, KCNAB1, PLCH1, PURG, SLC33A1
